Paper: PMC3924399
Source: Rummagene, which extracts columns of genes from supplementary tables. Genes are given as human symbols even where the study used another organism, and not in the table's order.

Column: 1471-2164-15-113.nxml--Short_name; 1471-2164-15-113.nxml--Unnamed_0
Caption: ZNF280BY in the calibrator was estimated to be 239, almost identical to the CN (23**4**)  Comparisons of the median CN of ZNF280BY among 15 cattle breedsANGBMABRMBSWCHLGIRHFDJERLMSNELNRCQCRGUSGTHOS
Genes (8): GPR83 SGTA TBX5 TP63 NCOA6 ANG QPCT SMARCA2
